Paper: PMC10518439
Source: Rummagene, which extracts columns of genes from supplementary tables. Genes are given as human symbols even where the study used another organism, and not in the table's order.

Column: MCO2-4-e374.nxml--Inflammasomes_or_pyroptosis_related_proteins
Caption: GSDME suppresses tumors by inducing pyroptosis, which produces IL‐**1**  The role of inflammasomes and pyroptosis‐related proteins in in immunityNLRP3NLRP1NLRC4AIM2IL‐1βIL‐18HMGB1GSDME
Genes (6): HMGB1 NLRC4 NLRP1 NLRP3 AIM2 GSDME
